Gene lists read by software from the paper's tables and supplementary files (Rummagene). Names were converted to human gene symbols, whatever the organism studied; row order is not kept.

Genes (64): GART PAICS EPHA2 FRYL ENC1 ARHGAP21 FHL2 MRPS33 NF2 TAOK1 COA5 GCLC SDHB MYB RAP2B AMOTL2 AJUBA KEAP1 BCS1L ARHGAP35 MAP4K4 WWC2 COX5B PRAG1 KCTD9 NMNAT1 DHODH PLXNA1 COX6C SUPT20H EP300 MRPS16 MICOS10 SDHC CAB39 KIRREL1 CYRIB PDCD10 SAV1 LATS2 WDR20 MRPL52 ATP1B3 MRPS15 TADA2B UQCRC1 BRD9 RNF146 NAMPT SUPT7L UQCRB COX7B TADA1 FLI1 PTPN14 FASTKD5 NMT1 SMARCD1 PPCS NRP1 SDHA MYBL2 MTHFD1 SH3GL1
Column: ADVS-9999-e78240-s002.docx-0-Gene

Genes (60): RAPGEF1 BRK1 FGFR1OP2 PSMB7 MOB4 VCL PTK2 DOCK5 JUN CRK RAPGEF2 CDH2 TP53BP2 MGRN1 ACTR3 ARHGEF7 LIN7C PDCL RIC8A TIPARP PHACTR4 SUGT1 TULP4 ZFP36L1 ITGB5 FERMT2 TRIO PXN RAC1 TLN1 KLHL20 LPAR1 UBIAD1 DLG5 BTBD3 FOSL1 C3orf38 PKN2 CRKL AFDN RAPH1 PTPN1 UFM1 RSU1 MARK3 NCKAP1 ARPC2 BCAR3 ILK CDC42 ITGAV PPP1R2 DOCK7 MARK2 ELMO2 XYLT2 BCAR1 SPTSSA EGLN1 PAK4
Column: ADVS-9999-e78240-s002.docx-1-Gene

Paper: PMC13784762
